Paper: PMC8280035
Gene lists read by software from the paper's tables and supplementary files (Rummagene). Names were converted to human gene symbols, whatever the organism studied; row order is not kept.

Column: 12035_2021_Article_2388.nxml--Unnamed_0
Caption: PXB, FERM, the ones containing only the PX domain and others (containing the human SNX**1**)  Summary of SNXs reported role in the context of nervous system function and/or pathology. In bold are keywords that hihglight SNXs association with nervous system function/homeostasis and with pathological eventsSNX1SNX2SNX3SNX4SNX5SNX6SNX7SNX8SNX9SNX10SNX11SNX12SNX13SNX14SNX15SNX16SNX17SNX18SNX19SNX20SNX21SNX22SNX23/Kif16BSNX24SNX25SNX26/ARHGAP33SNX27SNX28/NOXO1SNX29SNX30SNX31SNX32SNX33SNX34
Genes (30): SNX1, SNX10, SNX11, SNX12, SNX13, SNX14, SNX15, SNX16, SNX17, SNX18, SNX19, SNX2, SNX20, SNX21, SNX22, SNX24, SNX25, SNX27, SNX29, SNX3, SNX30, SNX31, SNX32, SNX33, SNX4, SNX5, SNX6, SNX7, SNX8, SNX9
